Paper: PMC11253010 (part 2 of 3)
Source: Rummagene, which extracts columns of genes from supplementary tables. Genes are given as human symbols even where the study used another organism, and not in the table's order.

Column: pnas.2403581121.sd02.xlsx-4_miRNA_Targets-Unnamed_44
Genes (1321): AAK1 ABCA1 ABCA10 ABCD2 ABCG4 ABHD2 ABHD5 ABI1 ABL2 ABT1 ACADSB ACBD5 ACIN1 ACSL4 ACTR1A ADAM9 ADAMTS5 ADAMTSL5 ADARB1 ADAT2 ADGRD1 ADGRL3 AEN AFF1 AFF4 AFG1L AGA AGFG1 AGFG2 AGO1 AGTPBP1 AHNAK AHRR AIFM2 AJUBA AK4 AKAP11 AKAP13 AKAP5 AKT3 AKTIP ALX4 AMER2 AMIGO2 AMPD3 ANKFY1 ANKH ANKIB1 ANKRD13C ANKRD17 ANKRD29 ANKRD33B ANKRD50 ANKRD52 ANO6 AP1G1 AP2B1 AP3D1 APBB2 APCDD1 APP ARAP2 AREL1 ARHGAP1 ARHGAP12 ARHGAP24 ARHGAP26 ARHGAP35 ARHGEF10 ARHGEF11 ARHGEF18 ARHGEF28 ARHGEF3 ARID4A ARID4B ARL1 ARL4C ARMC8 ARSJ ARSL ASB1 ASXL3 ATAD2 ATE1 ATG14 ATG16L1 ATG2B ATG7 ATL3 ATP12A ATP1A2 ATXN1 ATXN1L ATXN7L1 AVL9 B2M B3GALT2 BAHD1 BAMBI BBIP1 BBX BCL11B BCL2L11 BCL2L15 BCR BECN1 BEST3 BHLHE41 BICC1 BICD2 BLTP3A BMP2 BMP8B BMPR2 BNC2 BNIP2 BRMS1L BRWD1 BTBD10 BTBD7 BTBD9 BTG2 BTG3 BTN3A1 BTN3A2 BUD23 C11orf58 C21orf58 C2CD2 C2CD4A C2orf69 C3orf38 C3orf70 C6orf120 C6orf141 C9orf40 C9orf72 CAAP1 CABLES1 CACNB4 CACUL1 CADM2 CALD1 CAMK2D CAMK2N2 CAMTA1 CAMTA2 CAPN15 CAPRIN2 CAPS2 CARD8 CARNMT1 CBFB CBLN4 CBX1 CBX5 CC2D1A CCDC68 CCDC71L CCL1 CCND1 CCND2 CCNG2 CCP110 CCSAP CCSER1 CCSER2 CD274 CD36 CD69 CDC23 CDC25A CDC37L1 CDC40 CDC5L CDCA7 CDH24 CDIN1 CDKN1A CELSR2 CENPQ CEP120 CEP126 CEP128 CEP170 CEP43 CEP97 CERCAM CERS2 CERS6 CFL2 CHAF1A CHD5 CHD9 CHIC1 CHP2 CHRM2 CIT CLEC12A CLEC12B CLEC4D CLIP4 CLOCK CLXN CMKLR1 CMPK1 CMTR2 CNN1 CNOT12 CNOT4 CNOT6 CNOT6L CNOT7 CNRIP1 CNTNAP3 CNTNAP3B COA1 COA5 COIL COL19A1 COL4A1 COL4A2 COL4A3 COMMD6 COQ2 CORO2B COX7A2 COX7A2L COX8C CPEB3 CPOX CREB1 CREB5 CREBRF CRIM1 CRIPT CRK CROT CRY2 CRYBG3 CSDE1 CSGALNACT1 CSRNP3 CTDSPL2 CTSA CTSK CXCL14 CXCL6 CYB561D1 CYBB CYBRD1 CYP20A1 CYP26B1 CYP2U1 DAB2 DAZAP2 DCBLD2 DCTN6 DCUN1D1 DCUN1D3 DCUN1D5 DDHD1 DDIAS DDX46 DDX5 DEDD DENND10 DENND11 DENND5B DERL2 DGKE DGKH DHRS12 DIP2A DLC1 DLEC1 DLGAP1 DMRTA2 DMTF1 DNAJB9 DNAJC16 DNAJC27 DNAL1 DNM1L DOCK4 DOK6 DORIP1 DPH6 DPY19L3 DPYD DPYSL2 DPYSL5 DRD1 DSG4 DSTYK DUSP2 DUSP8 DYNC1LI2 E2F1 E2F2 E2F3 E2F5 EAF1 EDA2R EEA1 EEIG1 EFCAB14 EGLN1 EGLN3 EGR2 EGR3 EIF4A2 EIF4E2 EIF4G2 EIF4H EIF5A2 ELAVL2 ELK3 ELK4 ELOA EMSY ENPP5 ENSA ENTPD4 ENTPD5 ENTPD7 ENTREP2 EPB41L5 EPGN EPHA4 EPHA5 EPHA7 EPHB4 EPS15L1 ERAP1 ERBB3 ERC1 EREG ERI1 ESR1 ETV1 EXPH5 EZH1 F2R F2RL2 F2RL3 F3 FAF2 FAM117A FAM117B FAM13A FAM13C FAM168A FAM199X FAM219B FAM227A FAM3C FAM53A FAM8A1 FANCD2 FAS FASTK FAT2 FAT4 FAXC FBXL22 FBXL3 FBXL5 FBXO11 FBXO21 FBXO28 FBXO31 FBXO48 FCHO2 FEM1B FEM1C FER FGD1 FGD4 FGD5 FGF12 FGF4 FGF5 FGL2 FIBIN FIGNL1 FJX1 FKBP5 FLT1 FMNL3 FNBP1L FNBP4 FNDC3A FNDC3B FNIP2 FOXA1 FOXJ2 FOXJ3 FOXK2 FOXL2 FRMD4A FRMD4B FRMD6 FRS2 FSD1L FURIN FXN FXR1 FYCO1 FZD3 GAB1 GABBR2 GABPB1 GABRA1 GALNT10 GBF1 GBP3 GCA GDF11 GGCX GID4 GIGYF1 GINS4 GIT2 GK5 GKAP1 GLIS3 GLO1 GMCL1 GNB5 GNPDA2 GNS GOLGA1 GOLPH3 GON4L GOSR1 GPAM GPATCH2 GPC6 GPR137B GPR137C GPR26 GPR6 GPR63 GRAMD1A GTPBP10 GUCY1A1 GXYLT1 HAPSTR1 HARS1 HAS2 HAUS8 HBP1 HCN4 HDAC4 HECA HECTD2 HEG1 HESX1 HIBCH HIF1A HLF HMBOX1 HMGA2 HMGB2 HMGB3 HOOK3 HP1BP3 HPS5 HS3ST5 HSPA8 HTR2A HYCC2 HYDIN IFIT5 IGF2BP1 IGSF10 IKBIP IKZF2 IKZF4 IL17RD IL1RAP IL25 IL6ST INHBA INO80 INTS6 IPMK IPO7 IPO9 IQSEC1 IQSEC2 IRF1 IRF9 ISM1 ISM2 ITCH ITFG1 ITGA4 ITGB8 ITPKB ITPRIPL2 JAK1 JAZF1 JPT1 JRKL KANSL1L KAT2B KATNAL1 KBTBD8 KCNB1 KCNE4 KCNJ10 KCNJ8 KCNK10 KCNQ2 KDM2A KIAA0513 KIAA1191 KIAA1671 KIF13A KIF14 KIF23 KIF26B KIF3B KIF5A KIRREL1 KLF10 KLF11 KLF12 KLF3 KLF9 KLHL15 KLHL2 KLHL20 KLHL28 KLHL36 KLK7 KMT2A KMT2B KMT2C KMT5B KPNA2 KPNA3 KPNA4 KRT10 KRT23 L3MBTL3 LAMA3 LAMP3 LAMP5 LAPTM4A LASP1 LCOR LDLR LDLRAP1 LGI2 LHFPL2 LHX6 LHX8 LIAS LIF LIMA1 LIMK1 LMO3 LONP2 LPGAT1 LPIN1 LRCH1 LRIG1 LRP1B LRP8 LRPAP1 LRRC20 LRRC55 LTV1 LUZP1 LYPD6 LYST LZIC M6PR MAGI3 MAP10 MAP3K1 MAP3K12 MAP3K13 MAP3K14 MAP3K2 MAP3K20 MAP3K3 MAP3K5 MAP3K8 MAP3K9 MAP7 MAPK1 MAPK4 MAPK8 MAPK9 MAPRE1 MAPRE3 MARCHF6 MARCHF8 MAST3 MASTL MAT2B MAVS MBD5 MCC MCF2L MCHR2 MCL1 MCM3 MCTP2 MDM4 MECP2 MED12L MED17 METAP1 MEX3D MFAP3L MFN2 MFSD8 MICA MICOS10-NBL1 MICU3 MID1 MIDN MIMS1 MINDY2 MINK1 MKLN1 MKNK2 MKRN1 MMAA MMP2 MMP24 MMP3 MOG MOSMO MPDZ MRGPRX3 MRPL19 MRPL43 MRTFB MSR1 MSTO1 MTA3 MTCL2 MTF1 MTMR3 MTURN MUC17 MVK MXD1 MXI1 MYCN MYF5 MYLIP MYNN MYO10 MYO19 MYO1D MYO5B MYO5C MYT1L NAA30 NAA50 NABP1 NACC2 NAGK NANOS1 NAPEPLD NAV2 NBEA NCEH1 NCKAP5 NCOA3 NDEL1 NDNF NEDD4L NEK9 NETO2 NEURL1B NEUROG1 NEUROG2 NFAT5 NFATC2IP NFE2L1 NFE2L2 NFIB NFIC NHLRC3 NHSL3 NIBAN1 NIBAN2 NIN NIPA1 NKIRAS1 NMUR2 NOL4 NOTCH2NLA NPAS2 NPAS3 NPAT NPLOC4 NPM1 NR2C1 NR2C2 NR2C2AP NR2E3 NR4A2 NR4A3 NRBP1 NRG3 NRIP3 NRP2 NRSN1 NSL1 NTN4 NTNG1 NTRK2 NTRK3 NUFIP2 NUP35 NXF1 OCRL OGA OLFM3 ORMDL3 OSBPL5 OSM OSR1 OSTM1 OTUD1 OTUD4 OXR1 P2RX4 PAF1 PAFAH1B1 PAFAH1B2 PAG1 PAK5 PANK3 PANX2 PAPOLA PAPOLB PARD6B PAX6 PBLD PBX3 PBXIP1 PCBP2 PCDH15 PCDHA1 PCDHA10 PCDHA11 PCDHA12 PCDHA13 PCDHA2 PCDHA3 PCDHA4 PCDHA5 PCDHA6 PCDHA7 PCDHA8 PCDHAC1 PCDHAC2 PCMTD1 PDCD1LG2 PDE3B PDGFRA PDGFRB PDK3 PDLIM5 PDPR PDRG1 PDZD11 PEAK1 PEX5L PFKFB3 PFKP PFN2 PGBD5 PGM2L1 PGP PHAF1 PHC3 PHF1 PHIP PHLPP2 PHTF2 PIK3R1 PIP4K2A PITPNA PKD1 PKD2 PKIA PKMYT1 PKN2 PKNOX1 PLAG1 PLAGL2 PLCB1 PLEKHA3 PLEKHM1 PLEKHM3 PLEKHO2 PLPPR5 PLS1 PLSCR4 PLXDC2 PLXNA1 PNPLA4 POGK POLQ POLR3G PON2 PPARA PPARD PPM1A PPP1R12B PPP1R15B PPP1R1C PPP1R21 PPP1R3B PPP2R2A PPP2R3A PPP3R1 PPP4R3B PPP6C PPP6R2 PPP6R3 PRCP PRDM10 PRDM6 PREX1 PRICKLE3 PRND PRR11 PRR14L PRR15 PRR16 PRRG1 PRRG4 PRRX1 PSD PSD3 PSG3 PTGDR PTGFRN PTGR3 PTGS1 PTH PTHLH PTPDC1 PTPN21 PTPN3 PTPN4 PTPRD PTPRJ PTPRO PTPRT PUDP PURA PURB PXDN PXK PXYLP1 RAB10 RAB11FIP1 RAB11FIP4 RAB11FIP5 RAB12 RAB22A RAB30 RAB3B RAB5B RAB8B RABEP1 RACGAP1 RAD17 RANBP6 RAP2C RAPGEF4 RAPGEFL1 RAPH1 RARB RASA2 RASD1 RASGEF1A RASGRF2 RASL11B RASL12 RASSF2 RAX RB1 RB1CC1 RBBP7 RBL1 RBL2 RBM12B RBM41 RBMS1 RBSN RCAN3 RCCD1 RCOR1 REEP3 REL RELL1 REPS2 REST RETREG2 RETREG3 REV3L RGL1 RGMA RGMB RGS4 RHOC RILPL1 RIMBP2 RLIM RMDN3 RNASEH2B RNASEL RND3 RNF11 RNF128 RNF13 RNF2 RNF217 RNF24 RNF38 RNF6 RNH1 ROCK2 RORA RORC RPF2 RPGR RPS6KA1 RPS6KA2 RPS6KA4 RPS6KA5 RPS6KA6 RRAGD RRAS2 RRM2 RRP15 RSBN1 RSRP1 RUBCN RUFY2 RUNX3 RXFP1 S1PR1 SACS SALL1 SALL3 SAMD12 SAMD8 SAMTOR SAR1B SART1 SASH1 SCAMP2 SCAMP5 SCD SCN1A SCN2A SCN2B SCN3A SDC2 SEC22C SEMA4B SEMA5A SEMA7A SEPTIN2 SERF1A SERF1B SERP1 SERPINB8 SERTAD2 SESN2 SESN3 SETD2 SFMBT1 SFR1 SFXN5 SGMS1 SGTB SH2D5 SH3BP5 SH3GLB1 SH3PXD2A SH3TC2 SHANK2 SHOC2 SHTN1 SIK1 SIKE1 SINHCAF SIRPA SIRT5 SKI SKIL SLAIN2 SLC11A1 SLC12A3 SLC16A6 SLC16A7 SLC16A9 SLC17A7 SLC22A23 SLC24A2 SLC24A4 SLC25A27 SLC25A36 SLC25A43 SLC29A2 SLC2A4 SLC30A7 SLC31A2 SLC33A1 SLC35F3 SLC36A1 SLC39A6 SLC40A1 SLC41A1 SLC45A4 SLC46A3 SLC49A4 SLC4A4 SLC4A8 SLC5A3 SLC67A2 SLC6A9 SLCO1C1 SLITRK2 SLITRK3 SLITRK4 SLMAP SMAD1 SMAD4 SMAD5 SMAD6 SMAD7 SMIM13 SMIM14 SMOC1 SMOC2 SNTB2 SNTG1 SNX12 SNX16 SNX21 SNX8 SNX9 SOBP SOCS6 SORL1 SOS1 SOWAHC SOX4 SP8 SPACA4 SPATA1 SPOPL SPRED1 SPRY4 SPSB4 SPTY2D1 SQSTM1 SRCIN1 SRGAP1 SRGAP3 SRPK1 SRPK2 SRSF2 SS18L1 SSH1 SSH2 SSX2IP ST3GAL1 ST6GALNAC3 ST6GALNAC6 ST8SIA2 STARD8 STAT3 STC1 STK11 STK11IP STK17B STK38 STRIP2 STX6 STXBP5 STYX SUCO SULF1 SUMF1 SUSD1 SUSD6 SYT10 SYT16 SYT17 SYTL4 SZT2 TADA2B TAFA1 TAGAP TANC1 TANC2 TAOK1 TAOK3 TASOR TBC1D15 TBC1D17 TBC1D2 TBC1D20 TBC1D8B TBC1D9 TBCEL TBL1X TBX3 TCEAL7 TCF4 TCF7L1 TENM1 TENT5C TET1 TET3 TFAM TGFB1I1 TGFBR2 TGM2 THBS2 THRA TIAM1 TIGAR TIMP2 TLE4 TM2D2 TMBIM6 TMCC1 TMCC3 TMED5 TMEM100 TMEM123 TMEM127 TMEM131L TMEM132B TMEM138 TMEM167A TMEM168 TMEM242 TMEM25 TMEM265 TMEM267 TMEM50B TMEM64 TMEM9B TMTC1 TMUB2 TMX3 TNC TNFAIP1 TNFRSF21 TNFSF11 TNFSF13B TNKS2 TNRC6B TNRC6C TNS1 TOPORS TP53INP1 TP73 TPRG1L TRAF4 TRAPPC10 TRAPPC14 TRDN TRIM3 TRIM36 TRIM37 TRIM8 TRIP10 TRIP11 TRPV6 TSC22D2 TSG101 TSHZ3 TSKU TSPAN9 TTC39C TTPAL TTR TUSC2 TWF1 TXLNA TXNIP TYW5 U2SURP UBAP1 UBASH3A UBASH3B UBE2B UBE2D1 UBE2J1 UBE2Q2 UBE2W UBE3C UBR1 UBR5 UBXN2A UEVLD UGCG ULK1 UNC80 UNK UNKL URI1 USP24 USP28 USP3 USP31 USP32 USP46 USP53 USP6 UTP14C UTP23 UXS1 VANGL1 VASH2 VASP VCPKMT VDAC1 VEGFA VEZF1 VLDLR VPS26A VPS53 VSX1 WDCP WDFY2 WDFY3 WDR33 WDR36 WDR37 WDR64 WEE1 WFS1 WNK1 WNK3 WNT9B WWP2 XIAP XIRP2 XRN1 XRRA1 YES1 YOD1 YPEL2 YPEL4 YTHDC1 YTHDF3 YWHAQ ZBTB18 ZBTB20 ZBTB21 ZBTB33 ZBTB4 ZBTB41 ZBTB47 ZBTB6 ZBTB7A ZBTB8A ZBTB9 ZC3H12C ZC3H7B ZDHHC1 ZDHHC20 ZDHHC21 ZDHHC8 ZDHHC9 ZFAND4 ZFP28 ZFP91 ZFPM2 ZFYVE21 ZFYVE26 ZFYVE9 ZHX2 ZNF107 ZNF148 ZNF2 ZNF202 ZNF217 ZNF236 ZNF25 ZNF264 ZNF280B ZNF362 ZNF367 ZNF445 ZNF512B ZNF532 ZNF561 ZNF597 ZNF652 ZNF704 ZNF780B ZNF800 ZNF805 ZNF827 ZNFX1 ZRANB1 ZSCAN20 ZXDA

Column: pnas.2403581121.sd02.xlsx-4_miRNA_Targets-Unnamed_56
Genes (1331): AAK1 ABCA1 ABCA10 ABCD2 ABCG4 ABHD2 ABHD5 ABI1 ABL2 ABT1 ACADSB ACBD5 ACIN1 ACSL4 ACTR1A ADAM9 ADAMTS5 ADAMTSL5 ADARB1 ADAT2 ADGRD1 ADGRL3 AEN AFF1 AFF4 AFG1L AGA AGFG1 AGFG2 AGO1 AGTPBP1 AHNAK AHRR AIFM2 AJUBA AK4 AKAP11 AKAP13 AKAP5 AKT3 AKTIP ALX4 AMER2 AMIGO2 AMPD3 ANKFY1 ANKH ANKIB1 ANKRD13C ANKRD17 ANKRD29 ANKRD33B ANKRD50 ANKRD52 ANO6 AP1G1 AP2B1 AP3D1 APBB2 APCDD1 APP ARAP2 AREL1 ARHGAP1 ARHGAP12 ARHGAP24 ARHGAP26 ARHGAP35 ARHGEF10 ARHGEF11 ARHGEF18 ARHGEF28 ARHGEF3 ARID4A ARID4B ARL1 ARL4C ARMC8 ARSJ ARSL ASB1 ASXL3 ATAD2 ATE1 ATG14 ATG16L1 ATG2B ATG7 ATL3 ATP12A ATP1A2 ATXN1 ATXN1L ATXN7L1 AVL9 B2M B3GALT2 BAHD1 BAMBI BBIP1 BBX BCL11B BCL2L11 BCL2L15 BCR BECN1 BEST3 BHLHE41 BICC1 BICD2 BLTP3A BMP2 BMP8B BMPR2 BNC2 BNIP2 BRMS1L BRWD1 BTBD10 BTBD7 BTBD9 BTG2 BTG3 BTN3A1 BTN3A2 BUD23 C11orf58 C21orf58 C2CD2 C2CD4A C2orf69 C3orf38 C3orf70 C6orf120 C6orf141 C9orf40 C9orf72 CAAP1 CABLES1 CACNB4 CACUL1 CADM2 CALD1 CAMK2D CAMK2N1 CAMK2N2 CAMTA1 CAMTA2 CAPN15 CAPRIN2 CAPS2 CARD8 CARNMT1 CBFB CBLN4 CBX1 CBX5 CC2D1A CCDC68 CCDC71L CCL1 CCND1 CCND2 CCNG2 CCP110 CCSAP CCSER1 CCSER2 CD274 CD36 CD69 CDC23 CDC25A CDC37L1 CDC40 CDC5L CDCA7 CDH24 CDIN1 CDKN1A CELSR2 CENPQ CEP120 CEP126 CEP128 CEP170 CEP43 CEP97 CERCAM CERS2 CERS6 CFL2 CHAF1A CHD5 CHD9 CHIC1 CHP2 CHRM2 CIT CLEC12A CLEC12B CLEC4D CLIP4 CLOCK CLXN CMKLR1 CMPK1 CMTR2 CNGB3 CNN1 CNOT12 CNOT4 CNOT6 CNOT6L CNOT7 CNRIP1 CNTNAP3 CNTNAP3B COA1 COA5 COIL COL19A1 COL4A1 COL4A2 COL4A3 COMMD6 COQ2 CORO2B COX7A2 COX7A2L COX8C CPEB3 CPOX CREB1 CREB5 CREBRF CRIM1 CRIPT CRK CROT CRY2 CRYBG3 CSDE1 CSGALNACT1 CSRNP3 CTDSPL2 CTSA CTSK CXCL14 CXCL6 CYB561D1 CYBB CYBRD1 CYP20A1 CYP26B1 CYP2U1 DAB2 DAZAP2 DCBLD2 DCTN6 DCUN1D1 DCUN1D3 DCUN1D5 DDHD1 DDIAS DDX46 DDX5 DEDD DENND10 DENND11 DENND5B DERL2 DGKE DGKH DHRS12 DIP2A DLC1 DLEC1 DLGAP1 DMRTA2 DMTF1 DNAJB9 DNAJC16 DNAJC27 DNAL1 DNM1L DOCK4 DOK6 DORIP1 DPH6 DPY19L3 DPYD DPYSL2 DPYSL5 DRD1 DSG4 DSTYK DUSP2 DUSP8 DYNC1LI2 E2F1 E2F2 E2F3 E2F5 EAF1 EDA2R EEA1 EEIG1 EFCAB14 EGLN1 EGLN3 EGR2 EGR3 EIF4A2 EIF4E2 EIF4G2 EIF4H EIF5A2 ELAVL2 ELK3 ELK4 ELOA EMSY ENPP5 ENSA ENTPD4 ENTPD5 ENTPD7 ENTREP2 EPB41L5 EPGN EPHA4 EPHA5 EPHA7 EPHB4 EPS15L1 ERAP1 ERBB3 ERC1 EREG ERI1 ESR1 ETV1 EXPH5 EZH1 F2R F2RL2 F2RL3 F3 FAF2 FAM117A FAM117B FAM13A FAM13C FAM168A FAM199X FAM219B FAM227A FAM3C FAM53A FAM8A1 FANCD2 FAS FASTK FAT2 FAT4 FAXC FBXL22 FBXL3 FBXL5 FBXO11 FBXO21 FBXO28 FBXO31 FBXO48 FCHO2 FEM1B FEM1C FER FGD1 FGD4 FGD5 FGF12 FGF4 FGF5 FGL2 FIBIN FIGNL1 FJX1 FKBP5 FLT1 FMNL3 FNBP1L FNBP4 FNDC3A FNDC3B FNIP2 FOXA1 FOXJ2 FOXJ3 FOXK2 FOXL2 FRMD4A FRMD4B FRMD6 FRS2 FSD1L FURIN FXR1 FYCO1 FZD3 GAB1 GABBR2 GABPB1 GABRA1 GALNT10 GBF1 GBP3 GCA GDF11 GGCX GID4 GIGYF1 GINS4 GIT2 GJA1 GK5 GKAP1 GLIS3 GLO1 GMCL1 GNB5 GNPDA2 GNS GOLGA1 GOLPH3 GON4L GOSR1 GPAM GPATCH2 GPC6 GPR137B GPR137C GPR26 GPR6 GPR63 GRAMD1A GTPBP10 GUCY1A1 GXYLT1 HAPSTR1 HARS1 HAS2 HAUS8 HBP1 HCN4 HDAC4 HECA HECTD2 HEG1 HESX1 HIBCH HIF1A HLF HMBOX1 HMGA2 HMGB2 HMGB3 HOOK3 HP1BP3 HPS5 HS3ST5 HSPA8 HTR2A HYCC2 HYDIN IFIT5 IGF2BP1 IGSF10 IKBIP IKZF2 IKZF4 IL17RD IL1RAP IL25 IL6ST INHBA INO80 INTS6 IPCEF1 IPMK IPO7 IPO9 IQSEC1 IQSEC2 IRF1 IRF9 ISM1 ISM2 ITCH ITFG1 ITGA4 ITGB8 ITPKB ITPRIPL2 JAK1 JAZF1 JPT1 JRKL KANSL1L KAT2B KATNAL1 KBTBD8 KCNB1 KCNE4 KCNJ10 KCNJ8 KCNK10 KCNQ2 KDM2A KIAA0513 KIAA1191 KIAA1671 KIF13A KIF14 KIF23 KIF26B KIF3B KIF5A KIRREL1 KLF10 KLF11 KLF12 KLF3 KLF9 KLHL15 KLHL2 KLHL20 KLHL28 KLHL36 KLK7 KMT2A KMT2B KMT2C KMT5B KPNA2 KPNA3 KPNA4 KRT10 KRT23 L3MBTL3 LAMA3 LAMP3 LAMP5 LAPTM4A LASP1 LCOR LDLR LDLRAP1 LGI2 LHFPL2 LHX6 LHX8 LIAS LIF LIMA1 LIMK1 LMO3 LONP2 LPGAT1 LPIN1 LPP LRCH1 LRIG1 LRP1B LRP8 LRPAP1 LRRC20 LRRC55 LTV1 LUZP1 LYPD6 LYST LZIC M6PR MAGI3 MAP10 MAP3K1 MAP3K12 MAP3K13 MAP3K14 MAP3K2 MAP3K20 MAP3K3 MAP3K5 MAP3K8 MAP3K9 MAP7 MAPK1 MAPK4 MAPK8 MAPK9 MAPRE1 MAPRE3 MARCHF6 MARVELD3 MAST3 MASTL MAT2B MAVS MBD5 MCC MCF2L MCHR2 MCL1 MCM3 MCTP2 MDM4 MECP2 MED12L MED17 METAP1 MEX3D MFAP3L MFN2 MFSD8 MICA MICOS10-NBL1 MICU3 MID1 MIDN MIMS1 MINDY2 MINK1 MKLN1 MKNK2 MKRN1 MMAA MMP2 MMP24 MMP3 MOG MOSMO MPDZ MRGPRX3 MRPL19 MRPL43 MRTFB MS4A14 MSMO1 MSR1 MSTO1 MTA3 MTCL2 MTF1 MTMR3 MTURN MUC17 MVK MXD1 MXI1 MYCL MYCN MYCT1 MYF5 MYLIP MYNN MYO10 MYO19 MYO1D MYO5B MYO5C MYT1L NAA30 NAA50 NABP1 NACC2 NAGK NANOS1 NAPEPLD NAV2 NBEA NCEH1 NCKAP5 NCOA3 NDEL1 NDNF NEDD4L NEK9 NETO2 NEURL1B NEUROG1 NEUROG2 NFAT5 NFATC2IP NFE2L1 NFE2L2 NFIB NFIC NHLRC3 NHSL3 NIBAN1 NIBAN2 NIN NIPA1 NKIRAS1 NMUR2 NOL4 NOTCH2NLA NPAS2 NPAS3 NPAT NPLOC4 NPM1 NR2C1 NR2C2 NR2C2AP NR2E3 NR4A2 NR4A3 NRBP1 NRG3 NRIP3 NRP2 NRSN1 NSL1 NTN4 NTNG1 NTRK2 NTRK3 NUFIP2 NUP35 NXF1 OCRL OGA OLFM3 ORMDL3 OSBPL5 OSM OSR1 OSTM1 OTUD1 OTUD4 OXR1 P2RX4 PAF1 PAFAH1B1 PAFAH1B2 PAG1 PAK5 PAM PANK3 PANX2 PAPOLA PAPOLB PARD6B PAX6 PBLD PBX3 PBXIP1 PCBP2 PCDH15 PCDHA1 PCDHA10 PCDHA11 PCDHA12 PCDHA13 PCDHA2 PCDHA3 PCDHA4 PCDHA5 PCDHA6 PCDHA7 PCDHA8 PCDHA9 PCDHAC1 PCDHAC2 PCMTD1 PDCD1LG2 PDE3B PDGFRA PDGFRB PDK3 PDLIM5 PDPR PDRG1 PDZD11 PEAK1 PEX5L PFKFB3 PFKP PFN2 PGBD5 PGM2L1 PGP PHAF1 PHC3 PHF1 PHIP PHLPP2 PHTF2 PIK3R1 PIP4K2A PITPNA PKD1 PKD2 PKIA PKMYT1 PKN2 PKNOX1 PLAG1 PLAGL2 PLCB1 PLEKHA3 PLEKHM1 PLEKHM3 PLEKHO2 PLPPR5 PLS1 PLSCR4 PLXDC2 PLXNA1 PNPLA4 POGK POLQ POLR3G PON2 PPARA PPARD PPM1A PPP1R12B PPP1R15B PPP1R1C PPP1R21 PPP1R3B PPP2R2A PPP2R3A PPP3R1 PPP4R3B PPP6C PPP6R2 PPP6R3 PRCP PRDM10 PRDM6 PREX1 PRICKLE3 PRND PRR11 PRR14L PRR15 PRR16 PRRG1 PRRG4 PRRX1 PSD PSD3 PSG3 PTGDR PTGFRN PTGR3 PTGS1 PTH PTHLH PTPDC1 PTPN21 PTPN3 PTPN4 PTPRD PTPRJ PTPRO PTPRT PUDP PURA PURB PXDN PXK PXYLP1 RAB10 RAB11FIP1 RAB11FIP4 RAB11FIP5 RAB12 RAB22A RAB30 RAB3B RAB5B RAB8B RABEP1 RACGAP1 RAD17 RANBP6 RAP2C RAPGEF4 RAPGEFL1 RAPH1 RARB RASA2 RASD1 RASGEF1A RASGRF2 RASL11B RASL12 RASSF2 RAX RB1 RB1CC1 RBBP7 RBL1 RBL2 RBM12B RBM41 RBMS1 RBSN RCAN3 RCCD1 RCOR1 REEP3 REL RELL1 REPS2 REST RETREG2 RETREG3 REV3L RGL1 RGMA RGMB RGS4 RHOC RILPL1 RIMBP2 RLIM RMDN3 RNASEH2B RNASEL RND3 RNF11 RNF128 RNF13 RNF145 RNF2 RNF217 RNF24 RNF38 RNF6 RNH1 ROCK2 RORA RORC RPF2 RPGR RPS6KA1 RPS6KA2 RPS6KA4 RPS6KA5 RPS6KA6 RRAGD RRAS2 RRM2 RRP15 RSBN1 RSRP1 RUBCN RUFY2 RUNX3 RXFP1 S1PR1 SACS SALL1 SALL3 SAMD12 SAMD8 SAMTOR SAR1B SART1 SASH1 SCAMP2 SCAMP5 SCD SCN1A SCN2A SCN2B SCN3A SDC2 SEC22C SEMA4B SEMA5A SEMA7A SEPTIN2 SERF1A SERF1B SERP1 SERPINB8 SERTAD2 SESN2 SESN3 SETD2 SFMBT1 SFR1 SFXN5 SGMS1 SGTB SH2D5 SH3BP5 SH3GLB1 SH3PXD2A SH3TC2 SHANK2 SHOC2 SHTN1 SIK1 SIKE1 SINHCAF SIRPA SIRT5 SKI SKIL SLAIN2 SLC11A1 SLC12A3 SLC16A6 SLC16A7 SLC16A9 SLC17A7 SLC22A23 SLC24A2 SLC24A4 SLC25A27 SLC25A36 SLC29A2 SLC2A4 SLC30A7 SLC31A2 SLC33A1 SLC35F3 SLC36A1 SLC39A6 SLC40A1 SLC41A1 SLC45A4 SLC46A3 SLC49A4 SLC4A4 SLC4A8 SLC5A3 SLC6A9 SLCO1C1 SLITRK2 SLITRK3 SLITRK4 SLMAP SMAD1 SMAD4 SMAD5 SMAD6 SMAD7 SMIM13 SMIM14 SMOC1 SMOC2 SNTB2 SNTG1 SNX12 SNX16 SNX21 SNX8 SNX9 SOBP SOCS6 SORL1 SOS1 SOWAHC SOX4 SP8 SPACA4 SPATA1 SPOPL SPRED1 SPRY4 SPSB4 SPTY2D1 SQSTM1 SRCIN1 SRGAP1 SRGAP3 SRPK1 SRPK2 SRSF2 SS18L1 SSH1 SSH2 SSX2IP ST3GAL1 ST6GALNAC3 ST6GALNAC6 ST8SIA2 STARD8 STAT3 STC1 STK11 STK11IP STK17B STK38 STRIP2 STX6 STXBP5 STYX SUCO SULF1 SUMF1 SUSD1 SUSD6 SYT10 SYT16 SYT17 SYTL4 SZT2 TADA2B TAFA1 TAGAP TANC1 TANC2 TAOK1 TAOK3 TASOR TBC1D15 TBC1D17 TBC1D2 TBC1D20 TBC1D8B TBC1D9 TBCEL TBL1X TBX3 TCEAL7 TCF4 TCF7L1 TENM1 TENT5C TET1 TET3 TFAM TGFB1I1 TGFBR2 TGM2 THBS2 THRA TIAM1 TIGAR TIMP2 TLE4 TM2D2 TMBIM6 TMCC1 TMCC3 TMED5 TMEM100 TMEM123 TMEM127 TMEM131L TMEM132B TMEM138 TMEM167A TMEM168 TMEM242 TMEM25 TMEM265 TMEM267 TMEM50B TMEM64 TMEM9B TMTC1 TMUB2 TMX3 TNC TNFAIP1 TNFRSF21 TNFSF11 TNFSF13B TNKS2 TNRC6B TNRC6C TNS1 TOPORS TP53INP1 TP73 TPRG1L TRAF4 TRAPPC10 TRAPPC14 TRDN TRIM3 TRIM36 TRIM37 TRIM8 TRIP10 TRIP11 TRPV6 TSC22D2 TSG101 TSHZ3 TSKU TSPAN9 TTC39C TTPAL TTR TUSC2 TWF1 TXLNA TXNIP TYW5 U2SURP UBAP1 UBASH3A UBASH3B UBE2B UBE2D1 UBE2J1 UBE2Q2 UBE2W UBE3C UBR1 UBR5 UBXN2A UEVLD UGCG ULK1 UNC80 UNK UNKL URI1 USP24 USP28 USP3 USP31 USP32 USP46 USP53 USP6 UTP14C UTP23 UXS1 VANGL1 VASH2 VASP VCPKMT VDAC1 VEGFA VEZF1 VLDLR VPS26A VPS53 VSX1 WDCP WDFY2 WDFY3 WDR33 WDR36 WDR37 WDR64 WEE1 WFS1 WNK1 WNK3 WNT9B WWP2 XIAP XIRP2 XRN1 XRRA1 YES1 YOD1 YPEL2 YPEL4 YTHDC1 YTHDF3 YWHAQ ZBTB18 ZBTB20 ZBTB21 ZBTB33 ZBTB4 ZBTB41 ZBTB47 ZBTB6 ZBTB7A ZBTB8A ZBTB9 ZC3H12C ZC3H7B ZDHHC1 ZDHHC21 ZDHHC8 ZDHHC9 ZFAND4 ZFP28 ZFP91 ZFPM2 ZFYVE21 ZFYVE26 ZFYVE9 ZHX2 ZNF107 ZNF148 ZNF2 ZNF202 ZNF217 ZNF236 ZNF25 ZNF264 ZNF280B ZNF362 ZNF367 ZNF385A ZNF417 ZNF445 ZNF510 ZNF512B ZNF532 ZNF597 ZNF652 ZNF704 ZNF780B ZNF800 ZNF805 ZNF827 ZNFX1 ZRANB1 ZSCAN20 ZXDA

Column: pnas.2403581121.sd02.xlsx-4_miRNA_Targets-Unnamed_68
Genes (982): AADACL3 ABCG4 ABHD13 ACOX1 ACTC1 ADAM10 ADAM19 ADAM23 ADAMTS3 ADAMTSL1 ADAMTSL3 ADCY3 ADGRA2 ADGRB3 ADM ADO ADRB1 AFAP1 AFF1 AFF3 AFF4 AGGF1 AGO3 AGPS AHCYL1 AIDA AIFM1 ALKAL2 ANGPTL2 ANKIB1 ANKRD12 ANKRD13C ANKRD28 ANKRD44 ANO8 ANP32E APBB2 APH1B APOBEC3F APOL6 APPL1 AQP8 ARF1 ARFGEF1 ARFGEF2 ARHGAP24 ARHGAP29 ARHGEF17 ARID1B ARK2N ARMC1 ARPC2 ARPP19 ARRDC3 ARRDC4 ASB5 ASB7 ASPH ASPN ATG14 ATL3 ATOSA ATP2A2 ATP2B4 ATP6V1B2 ATP7A ATP8B1 ATRX ATXN1 ATXN1L ATXN3 ATXN7 AURKA AXDND1 AXL AZIN1 B3GALT2 BAHCC1 BAZ2B BCAT1 BCAT2 BCL11A BCL11B BCL2L11 BCL9 BLTP1 BMPR2 BPHL BRMS1L BSDC1 BSN BTG1 BTG2 BTLA C11orf24 C19orf12 C21orf91 C2CD4C C2orf69 C5orf24 C5orf63 C6orf62 C7orf25 C8orf44-SGK3 CABLES2 CABS1 CACNA1I CADM2 CALN1 CAMK2A CASD1 CAVIN2 CBFA2T3 CBLN4 CCDC186 CCDC89 CCNC CCNE2 CCNJL CCR9 CCSER2 CCT6A CD2AP CD69 CDC42 CDC42BPA CDCA7L CDH10 CDK16 CDKL4 CDKL5 CDKN1C CELF2 CEP135 CEP350 CEP41 CES5A CFAP263 CHCHD10 CHD9 CHIA CHKA CHM CHMP7 CHRM5 CHST1 CHST7 CHSY3 CIC CIDEA CLCN5 CLDN11 CLEC16A CLEC3A CLTA CNDP1 CNEP1R1 CNIH1 CNOT4 CNOT6 CNTN4 COG3 COL11A1 COL12A1 COL19A1 COL1A2 COL27A1 COL5A1 COX20 CPEB1 CPEB2 CPEB3 CPEB4 CPLX1 CPNE8 CREB3L2 CRHBP CSMD1 CSMD3 CTTNBP2 CUL3 CUX1 CXADR CXCL5 CXXC4 CXXC5 DAAM1 DAB2IP DACT1 DBT DCAF6 DCLK2 DCP1A DCX DDIT4 DDX3X DDX3Y DENND1B DENND4B DESI1 DKK3 DMXL1 DNAAF9 DNAJB12 DNAJB9 DNAJC27 DNAJC30 DOCK5 DOCK9 DOK5 DPF3 DPP10 DPY19L4 DPY30 DSC2 DSCAML1 DSTYK DTX2 DUS2 DUSP1 DUSP10 DUSP5 DUSP6 DYNLT3 DYRK2 E2F3 EDAR EDEM1 EDEM3 EFNB3 EFR3A EFR3B EGR2 EID2B EIF4G2 EIF5 EIF5B ELK4 ELOA ELOVL4 ELOVL6 EMB EN2 ENTPD1 EOMES EPC2 EPG5 EPHA8 EPS8 ERBIN ERC2 ERGIC2 ESRP1 EVI5 EXOC5 EZH2 FAAH2 FAM110B FAM110C FAM117B FAM133B FAM135A FAM13B FAM20C FAM24A FAM47E-STBD1 FAM81A FAR1 FARP1 FASLG FBN1 FBN2 FBXO28 FBXO33 FBXW7 FCHO2 FDX2 FECH FGF2 FHIP1B FHIP2A FHL2 FHL3 FKBP1A FMN2 FMR1 FNBP4 FNDC3B FNIP1 FNIP2 FOSL2 FOXG1 FOXN2 FOXN3 FOXP1 FRMPD3 FRS2 FRY FRYL FSTL1 FUNDC1 FXR1 FZD10 G3BP2 GAA GALNT7 GAP43 GAS2L3 GATA2 GATA6 GATAD2B GDF11 GEMIN2 GFPT2 GHSR GID4 GIGYF2 GIT2 GLCE GLRA1 GLYR1 GNAQ GNB3 GNPDA2 GOLGA1 GOLGA3 GOLGA4 GOLGA7 GOLGA8A GOLGA8B GOLGA8J GOLGA8M GOLGA8O GOLGA8R GPBP1L1 GPC6 GPM6A GPR137C GPR158 GPR180 GRAMD1B GRAMD2B GRHL1 GRIA1 GRIA3 GRID2 GRIP2 GRK5 GRM7 GTF2A1 HAND1 HAND2 HAPSTR1 HAS2 HAS3 HBS1L HCN2 HDAC2 HDAC9 HECW1 HERC2 HERPUD2 HES2 HIPK1 HIPK3 HIVEP1 HMBOX1 HNF1B HNMT HNRNPU HOXD10 HPS6 HS3ST5 HYCC2 IBSP IBTK IDH1 IFIT2 IGF2BP3 IKZF1 IKZF2 IL33R IL36B IL6ST IMPA2 INAFM1 ING2 INSIG1 IPO5 IQGAP2 IRS2 ITGA5 ITGA6 ITGA8 ITGAV ITM2B ITPR1 ITPRID2 JARID2 JMY JOSD1 JPH2 JRKL KALRN KAT2B KBTBD8 KCNA1 KCNC4 KCND2 KCNJ3 KCNK10 KCNK3 KCNN3 KCTD2 KIAA0825 KIF3B KIF5B KIF5C KIFBP KLF12 KLF2 KLF4 KLF5 KLF6 KLF8 KLHDC10 KLHL11 KLHL14 KLHL15 KLHL21 KLHL29 KLRF1 KMT2E KMT5B KRT1 LATS1 LATS2 LDLRAD4 LGI2 LHFPL2 LIMCH1 LIN28A LIN54 LMBR1L LMO2 LONRF3 LPIN1 LPP LRATD1 LRCH1 LRP1B LRRC1 LRRC20 LRRC38 LRRC4 LRRC8D LSAMP LUZP1 LYST MACIR MAFK MAGEC2 MAN1A1 MAN2A1 MAP1B MAP2K4 MAP3K20 MAP7D3 MAPK8 MARCHF4 MARCHF6 MARCHF8 MARK1 MAST4 MBNL3 MBOAT2 MCL1 MCOLN2 ME1 MED19 MEF2D MFF MFHAS1 MFN1 MGLL MGST1 MIA3 MICU1 MIER1 MINAR1 MMAA MMD MMP10 MMP16 MOAP1 MOB3A MORC3 MOSMO MPP1 MPP7 MRTFB MS4A2 MSR1 MTDH MTF1 MTFMT MTHFD2 MTMR9 MYCBP2 MYH3 MYH9 MYLIP MYO18A MYO1B MYO5A N4BP2 NAA50 NAGA NAV3 NCAPH2 NCKAP5 NCOA3 NECAP1 NECTIN1 NEDD4L NEFH NEFL NEFM NEO1 NETO1 NF2 NFATC2IP NFIA NFIB NFIC NFIX NFYB NFYC NHERF2 NHLH2 NIPAL1 NIPBL NKX2-3 NKX2-4 NLK NOL4L NOL7 NOTCH1 NOVA1 NOX4 NPAS3 NPC1 NPNT NR4A3 NRF1 NRG1 NRG4 NRK NSF NSG1 NSMAF NSMF NUFIP2 NUP43 ODAPH OPRM1 OSBPL5 OTUD3 OTUD4 OTUD6B OXSR1 P2RY13 P3H3 P3R3URF-PIK3R3 PAIP1 PALLD PALM2AKAP2 PANK1 PANK3 PAPOLA PAPOLB PAPSS2 PAX3 PAX9 PAXBP1 PAXIP1 PBLD PCDH11X PCDH11Y PCDH7 PCDH9 PCGF3 PCK1 PCMTD1 PCOLCE2 PCTP PCYT1B PDE10A PDE1A PDS5A PDS5B PDXDC1 PDZD2 PDZD8 PEAK1 PEPD PER2 PEX5L PFKFB4 PFN2 PGAM1 PGBD2 PHF3 PHLDA1 PHLPP2 PHTF2 PIAS1 PIAS4 PIK3AP1 PIK3CA PIK3CB PIK3R1 PIK3R3 PIKFYVE PIP4K2C PIP5K1C PITPNA PITPNC1 PITPNM2 PKDCC PLCL2 PLD1 PLEKHA1 PLEKHB2 PLEKHG3 PLEKHM1 PLGLB1 PLGLB2 PLXDC2 PNISR POLK PPARGC1B PPCS PPP1R12A PPP1R12C PPP1R1C PPP1R37 PPP1R3A PPP1R9A PRAMEF1 PRDM13 PRDM15 PRDX5 PRKAR2B PRKCE PRRC2B PRSS12 PSMD14 PTAFR PTAR1 PTEN PTF1A PTGER4 PTGES2 PTGFR PTK2 PTPN14 PTPRD PTPRJ PTPRK PTPRO PUS7 QKI QSER1 RAB14 RAB23 RAB3C RAB8B RABGAP1L RAD21 RANBP9 RAP1A RAP1B RAP2C RAPGEF3 RASSF3 RBFOX2 RBL2 RBM27 RBM47 RBPJ RBPMS2 REST REV3L REXO1 RFX1 RFX7 RGL1 RGS17 RGS3 RGS7BP RHPN2 RIC1 RIF1 RIMBP2 RIMS2 RNF11 RNF141 RNF157 RNF180 RNF217 RNF38 RNF4 RNF44 ROBO1 ROBO2 RORA RPL15 RPL22L1 RPL37 RPL9 RPS6KA4 RPS6KB1 RRBP1 RRN3 RSBN1 RSRC1 RUNX1T1 RYR3 S1PR1 SAR1B SATB2 SBNO1 SCAF11 SCAI SCN3A SCN8A SCRG1 SCUBE3 SEC24A SEC24C SEC31B SEL1L3 SELENOT SEMA3A SEMA6D SENP6 SERINC5 SERTAD2 SERTAD3 SESN3 SESTD1 SETD5 SETD7 SFMBT2 SFXN1 SGK1 SGK3 SGPP1 SH3D19 SH3PXD2A SHOX SIK1 SIM2 SIRT6 SKI SLC10A7 SLC11A2 SLC12A2 SLC12A5 SLC17A6 SLC1A2 SLC24A3 SLC25A16 SLC25A32 SLC25A36 SLC30A7 SLC32A1 SLC37A3 SLC38A11 SLC38A2 SLC39A12 SLC39A6 SLC39A8 SLC45A4 SLC4A10 SLC4A7 SLC4A8 SLC52A1 SLC5A12 SLC5A7 SLC6A1 SLC6A17 SLC7A11 SLC7A6 SLC9A1 SLC9A2 SLC9A7 SLITRK5 SLX4 SMAD6 SMAD7 SMU1 SMURF1 SNAI1 SNAI2 SNAP47 SNAP91 SNAPC1 SNN SNX13 SNX2 SOCS5 SOCS6 SORCS3 SORL1 SOSTDC1 SOX11 SOX4 SPHK2 SPMIP1 SPOCK2 SPRR2B SPRR2E SPRYD4 SPTBN4 SRPK2 SRPRA SRSF3 SSBP2 ST6GAL2 STARD13 STEAP2 STEAP4 STK39 STRN STRN3 STX17 STYX SV2C SYN2 SYNDIG1 SYNJ1 SYNPO2 SYT1 SZRD1 TACC2 TAF1 TAFA1 TAGAP TBC1D12 TBC1D19 TBC1D8 TBL1XR1 TBX3 TCF21 TCFL5 TEAD1 TECPR2 TEF TENM1 TENT4A TENT4B TESK1 TET2 TEX2 TFAP2E TFDP2 TGIF1 TLR4 TMCC1 TMEM119 TMEM143 TMEM184B TMEM229A TMEM255A TMEM267 TMEM50B TMEM87A TMF1 TMSB4Y TNFRSF13B TNPO1 TNRC6B TOB1 TOB2 TOR1AIP2 TP63 TPBGL TPCN1 TPPP TRAF3 TRAK2 TRAM2 TRHDE TRIM33 TRIM36 TRIM44 TRIM6 TRIO TRIP11 TRIP12 TRIP13 TSC1 TSSK6 TSTD2 TTC14 TTC17 TTC28 TTC9 TULP4 TWF1 TWIST1 TYW2 UBASH3B UBE2W UBE2Z UBXN4 UCHL5 UGP2 ULK1 USF2 USP28 USP36 USP44 USP45 USP9Y UVRAG VASH2 VDAC2 VEZF1 VPS4B VPS54 VSIG10 VWA5B2 WASL WDFY3 WDR20 WDR81 WWC1 WWP2 XPNPEP3 XRN1 XYLT2 YIPF4 YTHDF3 ZBTB18 ZBTB20 ZBTB46 ZC2HC1A ZDHHC21 ZDHHC3 ZDHHC5 ZEB2 ZFAND1 ZFC3H1 ZFHX3 ZFHX4 ZFYVE21 ZNF124 ZNF140 ZNF17 ZNF224 ZNF230 ZNF24 ZNF280D ZNF287 ZNF385B ZNF385D ZNF469 ZNF486 ZNF512B ZNF521 ZNF532 ZNF595 ZNF597 ZNF711 ZNF716 ZNF721 ZNF776 ZNF804A ZNF827
